Paper: PMC10979029
Source: Rummagene, which extracts columns of genes from supplementary tables. Genes are given as human symbols even where the study used another organism, and not in the table's order.

Column: 41526_2024_Article_380.nxml-Table_1-Function
Genes (35): NID2, MMP28, ACTA2, MMP24, BGLAP, TNFRSF11B, BMP4, COL2A1, WNT3, ALPL, MGP, MMP15, MMP14, COL5A3, RUNX2, DCN, ACTN3, SRC, MMP2, VIM, VCAN, TLN2, BMP2, CNN1, LAMA1, WNT2, MMP9, WNT16, ELN, FLNA, MMP25, COL3A1, SPARC, MMP10, BMP6
